Paper: PMC9303278
Source: Rummagene, which extracts columns of genes from supplementary tables. Genes are given as human symbols even where the study used another organism, and not in the table's order.

Column: GLIA-70-989-s001.docx-1-Target_gene; GLIA-70-989-s001.docx-1-Target_gene_1
Caption: generated from iPSC‐derived NPCs. Catalog numbers for each reagent are listed in supplemental materials (**Table S1**)  Appendix S1: Supporting Information  Click here for additional data file
Genes (20): P2RY12 GFAP CSF1R BDNF CX3CR1 IL6 ISL1 IL1R1 GDNF EOMES IL6R S100B NKX2-2 HOXB4 OTX2 IL1B GATA6 SIX3 C3 TMEM119
